Paper: PMC5349593
Source: Rummagene, which extracts columns of genes from supplementary tables. Genes are given as human symbols even where the study used another organism, and not in the table's order.

Column: srep44234.nxml--Gene_annotation
Caption: Seven of the 17 proteins shifted in the same direction as their corresponding mRNAs (**Table 1**)  Differentially expressed transcripts and their corresponding proteins in mammary glands between RS- and AH-fed dairy cowsCALB1SLC30A9MFSD10KRT15HERC6CAMK2DCTBP1DYSFCOL4A2OCIAD2ALPLSEPTIN 11ARSF2BDH2PALLDSFNAKR1C4
Genes (15): ALPL, KRT15, CALB1, SFN, SLC30A9, OCIAD2, BDH2, SLC75A1, HERC6, AKR1C4, CAMK2D, COL4A2, DYSF, CTBP1, PALLD
